Paper: PMC11332986
Source: Rummagene, which extracts columns of genes from supplementary tables. Genes are given as human symbols even where the study used another organism, and not in the table's order.

Column: mmc1.docx-2-Unnamed_0
Genes (10): CD14, CXCL8, FCGR1A, ICAM1, IL10, IL6, SELE, SELP, TREM1, VCAM1

Column: mmc1.docx-3-Unnamed_0
Genes (8): CD14, CXCL8, FCGR1A, ICAM1, IL10, IL6, TREM1, VCAM1
